Paper: PMC11723590
Gene lists read by software from the paper's tables and supplementary files (Rummagene). Names were converted to human gene symbols, whatever the organism studied; row order is not kept.

Column: pone.0313587.s001.xlsx-Sheet1-Cycle
Genes (5): C2, C3, C4A, C5, C6
